Paper: PMC4597612
Source: Rummagene, which extracts columns of genes from supplementary tables. Genes are given as human symbols even where the study used another organism, and not in the table's order.

Column: 13227_2015_27_MOESM9_ESM.docx-0-Gene; 13227_2015_27_MOESM5_ESM.docx-3-Gene
Genes (66): GAB2, SESN2, PIF1, ORMDL3, TMEM161A, LMNTD2, PBX3, RETREG1, PLA2G2C, MED22, KIF1A, PAX6, AMER1, CIC, EPN1, GDAP2, TRIM31, MTRFR, NPEPL1, CACNA1A, ENSA, FXYD3, CD14, GCN1, NDN, UBA1, YY1AP1, EIF3B, BLOC1S3, CAMK2D, FURIN, ARHGAP35, CHST6, FAH, CARNS1, AGO3, LPIN3, PES1, BIN2, TRAPPC4, NARS1, PTP4A3, TLE5, CENPP, LSP1, ACACB, CES1, DLL3, CYSLTR2, CFC1B, HSD17B12, STRA6, IQGAP3, TRAPPC5, SPECC1, DCHS1, PRAME, MADCAM1, CHST12, DCLRE1B, STRBP, RBFA, NFRKB, BATF2, NODAL, SKA3
